Gene lists read by software from the paper's tables and supplementary files (Rummagene). Names were converted to human gene symbols, whatever the organism studied; row order is not kept.

Genes (9): ADAM23, ADAM12, ADAM10, ADAM22, ADAM15, ADAM11, ADAM19, ADAM9, ADAM17
Column: 1471-2148-10-211.nxml--Encoded_ADAM

Paper: PMC3055250
